Gene lists read by software from the paper's tables and supplementary files (Rummagene). Names were converted to human gene symbols, whatever the organism studied; row order is not kept.

Genes (125): CYP11B2 S100A8 CYP11A1 HSPA9 CDKN2B S100A9 NAMPT GCLM INHA HMGB2 CCND1 XBP1 RPA1 HSPA6 BRCA1 HSPBAP1 BCL2 GADD45A HSPA1B ERN1 HSPB8 HSPA2 TTF1 HSPB3 HSPA8 HMGA1 DDIT3 HSPA4L CHGA AIFM1 TSHB DUOX1 HSPD1 PRL ARHGAP45 TNF MDM2 NFE2L2 IL10 CAT SF1 CYP11B1 PRDX1 HSPB7 SSTR2 CDKN1A GCLC ANXA1 DBH FSHB CALR PDIA6 HMOX1 SLC5A5 SOD1 XRCC5 TG HSPBP1 HSP90B1 IL1A KRT18 CYCS HSPB6 ATR HSPB2 ATP5F1A UBB ATF4 GHRH ACHE RAD51 HSPA12A TP53 HSPA12B GH1 HSPA1L HERPUD1 KEAP1 HSPE1 HSPA5 IGFBP3 PNMT PAX8 IL1B SST CYP21A2 CASP3 NKX2-1 APAF1 STAR NR5A1 HSPH1 HSPB9 FOXE1 ATF6 TNFRSF10B SULT2A1 DNAJC3 HSPG2 HSPA1A AGER TPO IL6 CDKN2A TSHR HSPA14 HSD3B2 HMGB1 LHB BID HSP90AB1 HSPB1 CHEK2 NQO1 ATM BAD BAX IFT25 HSP90AA1 HSPA13 HSPA4 POMC FAS SYP ERN2
Column: Table2.xlsx-Sheet1-Unnamed_1

Genes (95): CASP3 PNMT DUOX1 CDKN2A ACHE HERPUD1 SF1 STAR LHB DDIT3 ATF4 CHGA KRT18 BRCA1 NFE2L2 FAS CYP11A1 HMOX1 GADD45A GCLC AGER S100A9 GCLM CDKN2B BAX RPA1 PDIA6 PAX8 APAF1 HSD3B2 DBH SSTR2 S100A8 DNAJC3 KEAP1 SST TSHB HMGB1 PRL ATM TNFRSF10B ATP5F1A ERN1 AIFM1 TNF BCL2 TSHR CYP11B2 CAT FOXE1 CHEK2 CYP11B1 IL6 MDM2 NKX2-1 ERN2 RAD51 XRCC5 UBB NAMPT IL10 CCND1 GH1 TPO NQO1 ANXA1 PRDX1 NR5A1 CYCS BID IL1B IL1A SLC5A5 IGFBP3 ATF6 SULT2A1 SYP TP53 XBP1 CYP21A2 ATR HMGB2 HSPA5 INHA CALR ARHGAP45 POMC TG CDKN1A HMGA1 TTF1 BAD GHRH SOD1 FSHB
Column: Table2.xlsx-Sheet2-Unnamed_1; Table2.xlsx-Sheet2-Unnamed_6

Paper: PMC11748064
